Gene lists read by software from the paper's tables and supplementary files (Rummagene). Names were converted to human gene symbols, whatever the organism studied; row order is not kept.

Genes (191): A2M, ABCA13, ABI1, ABL1, ABL2, ACTB, ACTN4, AFDN, AFF1, AFF3, AKT3, ALK, BACH2, BANK1, BCL10, BCL11A, BCL11B, BCL2, BCL3, BCL6, BCL9, BCOR, BCR, BIN2, BIRC3, BMI1, CBFA2T2, CBFA2T3, CBFB, CCDC6, CCND1, CCND2, CCND3, CCNE1, CD44, CDK6, CEBPA, CEBPB, CEBPD, CEBPE, CEBPG, CHST11, CIC, CLTC, CNN3, COL1A1, CREBBP, CRLF2, DDIT3, DDX10, DDX6, DEK, DUSP22, EBF1, EGFR, ELL, EPC1, EPOR, EPS15, ERG, ERVW-1, ETV1, ETV4, ETV6, EWSR1, FCGR2B, FCRL4, FGFR1, FGFR3, FIP1L1, FOXO1, FOXO3, FOXO4, FOXP1, FUS, GIT2, GPR34, GRIP1, HIP1, HJV, HLF, HMGA2, HOXA10, HOXA11, HOXA13, HOXA9, HOXC11, HOXD13, ID4, IGF2BP1, IL3, IRF4, IRF8, IRS4, JAK2, JAZF1, KAT6A, KDM4C, KDSR, KMT2A, LCK, LHX2, LHX4, LMO1, LMO2, LPP, LYL1, MAF, MAFB, MALT1, MAML2, MAST2, MECOM, MLF1, MLLT1, MLLT10, MLLT11, MLLT3, MLLT6, MRTFA, MUC1, MYB, MYC, MYCN, MYH11, MYO18A, NFKB2, NKX2-5, NOTCH1, NPM1, NSD2, NTRK1, NUMA1, NUP214, NUP98, PAFAH1B2, PAX3, PAX5, PBX1, PCSK7, PDCD1LG2, PDGFB, PDGFRA, PDGFRB, PICALM, PLAG1, PML, PPP1CB, PRDM16, PRKAR1A, PRRX1, RABEP1, RANBP17, RARA, RBM15, REL, RET, RHOH, ROS1, RPN1, RUNX1, RUNX1T1, SET, SLC45A3, SPIB, SS18, SSX1, SSX2, STAT5B, STIL, TAF15, TAL1, TAL2, TBL1XR1, TCF12, TCF3, TENM2, TERT, TFE3, TFG, TLX1, TLX3, TMPRSS2, TNFSF13, TPD52, TPM3, TRIM24, USP6, ZBTB16, ZC3H12D, ZMYM2
Column: mmc1.docx-2-Gene_name

Paper: PMC12723017
